Paper: PMC5509784
Source: Rummagene, which extracts columns of genes from supplementary tables. Genes are given as human symbols even where the study used another organism, and not in the table's order.

Column: 412_2016_607_MOESM2_ESM.xlsx-Secondary_Screen-Entrez_Gene_Symbol; 412_2016_607_MOESM1_ESM.xlsx-Hitlist_Primary_Screen-Entrez_Gene_Symbol
Caption: duplicate in both cell lines, and the results from both screens were analyzed using CellHT**S2**  (XLSX 38 kb)
Genes (240): RPSA, TAF7L, MPPE1, SPSB1, FANCE, NPY1R, GMCL1, DNMT3B, OR51T1, ZNF254, SLC16A11, TTPA, JMJD6, PHAX, ERCC1, C6orf120, KIF2C, C19orf25, GPR137, SEPSECS, PLA2R1, SPSB4, RNPEPL1, NOTCH3, WFDC10B, TP53TG3, GCNT4, SMCO4, POLE3, GRM3, ETV4, TMEM60, FBXW5, KIF18B, XPNPEP3, CYP11B1, KRTAP2-4, SLC38A2, LTB4R2, GFUS, DGUOK, PRLH, USP3, KCTD3, ICE2, ZNF391, CSF2RB, LRRC45, CSE1L, IL13, HIF1AN, NT5C, TOP1, TACR2, FAM43A, ANK1, CCNT1, NOL11, PATE1, ACP1, MAD2L1, POLB, UBE2F, CFL2, MAPK8IP1, PRG3, ZW10, HOXA9, DNAAF10, SLC39A1, OTULINL, GJC1, RNF26, CHRNG, NDC80, RGS13, NCAPD2, PCDH11Y, SFT2D2, AIDA, METTL25B, PAOX, PTPRJ, SYNGAP1, RNF130, LILRA2, BLTP3A, APLP2, CNTN2, MMD2, RALGAPB, DIS3L, CHRNA6, CSGALNACT1, NUDCD2, CA5A, COA6, TMEM79, LRRC40, PELO, PLPP5, CD180, MLLT6, RGCC, AP1M1, EXOG, ZFAND5, MYO1A, POGZ, LIN28B, INKA1, ELOA, HSPD1, ZNF134, GINS3, WARS1, TBC1D2B, TONSL, MMP13, MKRN2, UGT1A5, PRDX3, CMPK1, DDX21, FASTKD1, HELB, ALX3, PRDX6, CYBB, DNM2, UTP6, MMP2, FCN3, DHCR7, HDAC5, LIN54, KPNA4, TAF7, RNASE3, IAH1, KIF15, REEP2, AGO1, RNF19A, KRTAP10-10, NPY2R, WFIKKN1, YWHAZ, SPICE1, CUL5, BORA, THADA, GPR17, SLC12A3, KLK2, PIWIL2, SETD6, TIAM2, PPFIA3, THRAP3, A1BG, GOLGA8A, CDH26, ZNF219, BMP1, FER1L5, USP39, KLF9, IGFBP2, FOXG1, UBR5, P2RY14, LRP12, ZEB2, ZNF3, ZGRF1, CCR4, OR5T1, LNX2, ITGA7, PBX1, OR52N2, ACTN2, HNRNPL, EPB41L4A, PLA2G1B, TBC1D8B, TOR1AIP1, ISG20, CEBPE, CXXC4, SLC9A5, SNX12, C4orf33, ETFRF1, ELOC, TOMM22, FLVCR2, FAM24B, PLAC8L1, ERI1, POLR2H, NXPE2, GJA8, UTP4, HSPA8, RAPGEF1, TAS2R4, RTP2, IL36R, RNF31, KIF25, CYC1, EXO5, FAM133A, RPS6, TMEM59L, PTPN6, AURKA, RALBP1, ZNF773, UBALD1, BCL6B, UBE2J2, HS3ST3B1, C1orf162, ZC3HAV1L, PPM1F, ZNF550, LDHC, SLC22A11, CSGALNACT2, CBLN4, ANKZF1, TMEM208, CYB561A3, NFE2L2, IFNLR1, CYP11B2, METTL18

Column: 412_2016_607_MOESM2_ESM.xlsx-Hitlist_and_deconvolution-Entrez_Gene_Symbol
Caption: duplicate in both cell lines, and the results from both screens were analyzed using CellHT**S2**  (XLSX 38 kb)
Genes (78): UBE2F, YWHAZ, ZFAND5, USP39, JMJD6, KIF2C, PELO, PRDX6, CHRNG, HS3ST3B1, CMPK1, TOMM22, LRP12, RALGAPB, CFL2, SNX12, BORA, LRRC45, CYBB, PTPRJ, CSF2RB, TAS2R4, DNM2, EPB41L4A, WFDC10B, CYP11B1, KIF18B, FER1L5, WFIKKN1, SLC22A11, PRDX3, ANKZF1, KIF15, IGFBP2, CUL5, GJA8, LNX2, PCDH11Y, PBX1, GPR17, CDH26, CNTN2, LDHC, TOR1AIP1, RPS6, TMEM208, FBXW5, POLB, CSE1L, PRG3, SLC12A3, CYP11B2, INKA1, RGS13, UBR5, EXOG, ITGA7, ZNF134, ELOC, TMEM59L, LIN54, DHCR7, TIAM2, SPICE1, GFUS, ISG20, KIF25, ANK1, OR51T1, CSGALNACT1, ALX3, DNMT3B, FCN3, AURKA, THADA, RNF26, CYB561A3, PLA2G1B
